Paper: PMC12232872
Gene lists read by software from the paper's tables and supplementary files (Rummagene). Names were converted to human gene symbols, whatever the organism studied; row order is not kept.

Column: 13148_2025_Article_1893.nxml-Table_2-Geneb
Genes (13): CARMIL1, CLIP1, KCNE3, KCTD13, KDM2B, LIN7B, PEX16, PTPRN2, RPE, TET1, TTYH1, ZBTB44, ZNF513

Column: 13148_2025_Article_1893.nxml-Table_3-Geneb
Genes (18): DHX38, DOCK1, EXD2, GMDS, HS2ST1, IBA57, ICMT, ME3, NCK2, PFKFB2, PIK3AP1, PLEKHO1, RIMS3, SLC7A11, SLFN5, STARD9, TRPM1, ZNF248

Column: 13148_2025_Article_1893.nxml-Table_4-Gene
Genes (62): ANKRD44, ARPP19, BACH2, BRPF3, C1QL3, CCDC106, CCNA2, CFAP46, CHRAC1, CPT1A, CTDSP1, CUX2, DENND2D, DNAJC19, DUSP12, ECT2, EEPD1, EIF3F, ELMO1, EYA4, FKBP11, FOXD4L1, FOXK2, FSTL4, GALE, GDF15, HCRTR1, HDAC4, HERC3, HSPBP1, JMJD8, KMT5B, KRTAP6-2, LRRC14, MATR3, MRPL28, NEK9, OAZ3, PFKFB2, PIP5KL1, PNOC, PPP1R13L, PRPS1L1, PSMA3, PTGDS, RAB6A, RASGEF1B, RNF135, RPL41, SEL1L3, SKAP1, SPN, SPSB4, SRM, TCEA2, TGFA, TLR1, TMEM132C, TOMM5, UBAP2L, UBE2E1, ZNF428

Column: 13148_2025_Article_1893.nxml-Table_6-Geneb
Genes (13): ARHGAP21, CCDC102A, CCR3, CTSK, DHX35, DYRK2, FMNL1, KARS1, PAK5, PARP6, PDS5B, QSOX1, SPAST

Column: 13148_2025_Article_1893.nxml-Table_7-Geneb
Genes (14): ANP32B, CDC7, CPT1A, ETV6, LDB2, LRRC8D, LSM14A, MCM2, NFIX, NSD1, PHGDH, SKI, SLC7A11, TRA2B

Column: 13148_2025_Article_1893.nxml-Table_8-Gene
Genes (6): CCDC106, CPT1A, FKBP11, HLA-E, MATR3, UBE2E1

Column: 13148_2025_1893_MOESM1_ESM.pdf-0-Geneb
Genes (20): DHX38, DOCK1, EXD2, GMDS, HS2ST1, IBA57, ICMT, ME3, NCK2, PFKFB2, PIK3AP1, PLEKHO1, POMGNT1, RIMS3, SLC7A11, SLFN5, SORT1, STARD9, TRPM1, ZNF248
